Paper: PMC7664415
Source: Rummagene, which extracts columns of genes from supplementary tables. Genes are given as human symbols even where the study used another organism, and not in the table's order.

Column: ijerph-17-08229.nxml--Gene
Caption: Table 3 and **Table 4**  Significant gene expression levels after 24 h of treatment with gabapentin compared with the untreated cellsCOL4A1COL7A1FN1ITGA7ITGB2ITGB4LAMA2LAMB1LAMB3MMP8MMP11MMP15MMP16MMP24
Genes (14): COL4A1 COL7A1 FN1 ITGA7 ITGB2 ITGB4 LAMA2 LAMB1 LAMB3 MMP11 MMP15 MMP16 MMP24 MMP8
